Paper: PMC8070945
Gene lists read by software from the paper's tables and supplementary files (Rummagene). Names were converted to human gene symbols, whatever the organism studied; row order is not kept.

Column: cancers-13-01882.nxml--Gene
Caption: Furthermore, data from clinical samples (shown in **Table 1**)  Correlation (Rho) of cytoskeleton genes expression (FPKM) with EMT score in clinical samples (TCGA cohorts, n = 12,290.) A higher Rho indicates that a sample has more mesenchymal-like phenotype, whereas a lower Rho indicates that a sample has a more epithelial-like phenotype. The correlation significance was assessed using the Spearman correlation coefficient testACTBACTR2GSNLIMK1CFL1WASF1FN1CTTNWASWASLFSCN1TUBA1AVIMNESTPM1
Genes (15): WAS, VIM, FN1, LIMK1, WASF1, ACTB, WASL, GSN, CTTN, NES, ACTR2, CFL1, TUBA1A, TPM1, FSCN1
